Paper: PMC7185513
Gene lists read by software from the paper's tables and supplementary files (Rummagene). Names were converted to human gene symbols, whatever the organism studied; row order is not kept.

Column: main.nxml--Code_1
Caption: KLM after the 2004 merger, Austrian Airlines after the acquisition by Lufthansa in 2009. **Table 1**  European airlines included in the datasetKMLHMAOKOSROSKTPVS
Genes (5): CALR, DKK1, PLOD1, BSG, MID1
